Gene lists read by software from the paper's tables and supplementary files (Rummagene). Names were converted to human gene symbols, whatever the organism studied; row order is not kept.

Genes (10): CD80, TGFB1, GPX1, NOS3, AGTR1, MMP9, CCL2, ACTB, B2M, MAPK11
Column: ijms-25-10329.nxml-Table_1-Biomarker_Gene_Symbol_50

Genes (36): TYMS, FOSL1, STK3, ETS1, SPP1, CIITA, TGFB2, ELAVL1, LMNA, ILK, MAPK1, CDK1, ANK3, KPNB1, DNMT1, KHSRP, AKT3, PPP1CC, PTPN13, BRCA1, APP, NCAM1, YWHAQ, DCC, ANK2, HIPK2, PKN2, GNB3, IL18, VIM, B2M, CAMK2A, PML, GNB5, CTSS, GRIN1
Column: ijms-25-10329.nxml-Table_2-Biomarker_Candidate_Gene_Symbol_50

Paper: PMC11477023
